Paper: PMC13737400
Source: Rummagene, which extracts columns of genes from supplementary tables. Genes are given as human symbols even where the study used another organism, and not in the table's order.

Column: mmc2.xlsx-UpA_high_inf_vs_uninf-Gene_names
Genes (10): DDX60, DTX3L, HELZ2, IFIT1, MGST3, OAS1, PARP9, PPIL2, TBXT, UBE3B

Column: mmc2.xlsx-UpA_low_inf_vs_uninf-Gene_names
Genes (15): DTX3L, GLRX, HELZ2, KRT6C, NDUFA6, OASL, PALLD, PARP9, PLIN2, POLR2H, RBM4B, RPRD2, TBXT, USP8, VDAC2

Column: mmc2.xlsx-UpA_high_vs_UpA_low_Inf-Unnamed_0
Genes (6): DDX60, HNRNPDL, LTV1, MPHOSPH8, TOR1A, UBE3B

Column: mmc2.xlsx-UpA_high_vs_UpA_low_uninf-Gene_names
Genes (7): ANKZF1, HNRNPDL, MRPL43, NSRP1, RPS17, TBXT, UCHL1

Column: mmc2.xlsx-UpA_high_vs_UpA_low_a_Uninf-Unnamed_0
Genes (5): HNRNPDL, MED19, MRPL43, MTFR1L, SNRNP27

Column: mmc2.xlsx-3UTR_vs_NS2A-Unnamed_0
Genes (168): AGFG1, AKAP13, AP1S1, ATP5F1D, ATP5IF1, BRIX1, C8orf33, CLP1, DAZAP1, DCP1A, DMAC2, EBNA1BP2, EDC3, EIF3G, EIF3I, EIF3K, EIF4A3, EIF4G2, ELAVL1, ERGIC3, ERLIN1, EXOC2, FAM120A, FAM50A, FARSA, FBL, FGB, FUBP3, GLI2, GPS2, GRSF1, GTPBP4, H1-3, HACL2, HNRNPA0, HNRNPA2B1, HNRNPA3, HNRNPAB, HNRNPD, HNRNPDL, HNRNPH3, HNRNPU, HNRNPUL2, HOXA5, HP1BP3, IFIT5, IGFBP1, KHSRP, LARP1, LARP7, MAD1L1, MAML3, MRPL17, MRPS21, MRPS22, MRPS24, MRPS25, MRPS27, MRPS5, MRPS7, MSI2, NAT10, NIP7, NOC2L, NOP2, NOP56, PABPC4, PLOD1, PLOD3, PNO1, POMP, PPIL1, PTCD3, PUM1, PUM2, PUM3, QKI, RACK1, RBM15B, RNF111, RPL10, RPL10A, RPL11, RPL12, RPL13, RPL13A, RPL14, RPL15, RPL17, RPL18, RPL18A, RPL19, RPL21, RPL23, RPL23A, RPL26, RPL27, RPL27A, RPL28, RPL29, RPL3, RPL30, RPL31, RPL32, RPL34, RPL35, RPL35A, RPL36, RPL37, RPL37A, RPL38, RPL4, RPL5, RPL6, RPL7, RPL7A, RPL8, RPL9, RPLP2, RPP38, RPS10, RPS11, RPS13, RPS14, RPS15, RPS15A, RPS16, RPS17, RPS18, RPS19, RPS2, RPS20, RPS21, RPS24, RPS25, RPS27, RPS27A, RPS29, RPS3, RPS3A, RPS4X, RPS5, RPS6, RPS7, RPS8, RPS9, RPSA, SNAP29, SNRPD1, SRP9, SSB, SUCLG1, SYNCRIP, SYNE2, TARDBP, TBC1D2B, TBC1D9B, TIMCC, TIMM13, TM9SF4, TMEM177, TMX2, TRIM56, TRIR, TUT7, UPF1, YTHDC2, ZBTB7A
